Paper: PMC10122648
Gene lists read by software from the paper's tables and supplementary files (Rummagene). Names were converted to human gene symbols, whatever the organism studied; row order is not kept.

Column: 41467_2023_37960_MOESM5_ESM.xlsx-1-Fig_1b; 41467_2023_37960_MOESM5_ESM.xlsx-1-Non-Template
Genes (18): AHR CEBPA CREB1 CTCF FOXA1 GABPA HNF1A HNF4A JUN NR2F2 ONECUT1 PPARA REST RXRA SP1 TFAP2C XBP1 YY1

Column: 41467_2023_37960_MOESM5_ESM.xlsx-2-Fig2a
Genes (16): AHR CEBPA CTCF FOXA1 GABPA HNF1A HNF4A JUN ONECUT1 PPARA REST RXRA SP1 TFAP2C XBP1 YY1
